Source: Rummagene, which extracts columns of genes from supplementary tables. Genes are given as human symbols even where the study used another organism, and not in the table's order.

Genes (5): BAG6, C6orf47, CLIC1, F2, MSH5
Column: dddt-15-4761.nxml--Groups
Caption: prothrombin time (PT) and a slight increase (1.15-fold) in activated partial thromboplastin time (APTT) (**Table 6**)  Coagulation TimePTTREATMENTPost-medicationG2G3G4RECOVERYG6G7

Paper: PMC8637785
